Source: Rummagene, which extracts columns of genes from supplementary tables. Genes are given as human symbols even where the study used another organism, and not in the table's order.

Genes (32): ADARB1, ADCY3, ARHGEF7, CASP1, CFLAR, COL18A1, EDN2, EOMES, FUCA1, GDF15, HMOX1, IDH3A, IL18R1, NAT1, NNMT, PGD, PMAIP1, PSMA6, RANGAP1, RPN2, RRM1, RRM2B, SLC22A12, SP100, SREK1, TLR8, TNFSF14, TPP2, TRIM22, TSLP, UBA3, UNKL
Column: gkq764.nxml--Associated_gene
Caption: predicted to alter p53-DNA binding. The candidate SNPs and associated REs are described in **Table 1**  Candidate p53RE SNPsCASP1COL18A1EDN2GDF15RRM2BTRIM22ADARB1ADCY3ARHGEF7EOMESCFLARFUCA1HMOX1IDH3AIL18R1NAT1NNMTPGDPMAIP1PSMA6RANGAP1RPN2RRM1SFRS12SLC22A12SP100TLR8TNFSF14TPP2TSLPUBA3UNKL

Paper: PMC3017610
